Paper: PMC4729336
Gene lists read by software from the paper's tables and supplementary files (Rummagene). Names were converted to human gene symbols, whatever the organism studied; row order is not kept.

Column: cb5b00438.nxml--protein
Caption: enriched by at least 2-fold in the PAD2 overexpressing cell line versus the controls (**Tables 1**)  Subset of Citrullinated Proteins Enriched in Stimulated PAD2 Overexpressing Cells Relative to HEK293T CellsaSNRNP200PAD2LMNB1MCM2PDIA6G3BP2DNAJB1EIF4HU2AF2SRSF7RBMXRBM39HNRNPABHNRNPH3CPSF6PTBP1DDX21HMGB1RPS10MCM3SRSF3HNRNPA3SFPQVimentinHNRNPA1HNRNPCHNRNPH1NPM1DDX5NONOHNRNPA2B1DDX17
Genes (31): CPSF6, DDX17, DDX21, DDX5, DNAJB1, EIF4H, G3BP2, HMGB1, HNRNPA1, HNRNPA2B1, HNRNPA3, HNRNPAB, HNRNPC, HNRNPH1, HNRNPH3, LMNB1, MCM2, MCM3, NONO, NPM1, PADI2, PDIA6, PTBP1, RBM39, RBMX, RPS10, SFPQ, SNRNP200, SRSF3, SRSF7, U2AF2
